Paper: PMC11153648
Source: Rummagene, which extracts columns of genes from supplementary tables. Genes are given as human symbols even where the study used another organism, and not in the table's order.

Column: 41598_2024_Article_63937.nxml-Table_1-Gene; 41598_2024_Article_63937.nxml-Table_2-Gene; 41598_2024_Article_63937.nxml-Table_3-Gene; 41598_2024_Article_63937.nxml-Table_4-Gene; 41598_2024_Article_63937.nxml-Table_5-Gene; and 1 more
Genes (12): MT-ATP6, MT-ATP8, MT-CO1, MT-CO2, MT-CO3, MT-ND1, MT-ND2, MT-ND3, MT-ND4, MT-ND4L, MT-ND5, MT-ND6
